Paper: PMC7442474
Gene lists read by software from the paper's tables and supplementary files (Rummagene). Names were converted to human gene symbols, whatever the organism studied; row order is not kept.

Column: abc0629_Data_S2.xlsx-DTX2_Ubiquitinated_Protein_List-Gene_names
Caption: abc0629_Data_S2.xlsx
Genes (925): AAAS, AASDHPPT, AATF, ABCB1, ABCB8, ABCC1, ABCC4, ABCC5, ABCE1, ABCF2, ABCG1, ABHD2, ACBD6, ACLY, ACO1, ACTR2, ACY1, ADCY3, ADH5, ADI1, ADRM1, ADSL, AGPAT4, AHCY, AIFM1, AK2, AK6, ALDH16A1, ALDH9A1, ALDOA, ALG1, ALG8, AMFR, AMOTL2, ANAPC1, ANAPC5, ANAPC7, ANKRD13A, ANO10, ANP32E, AP1S1, AP2S1, AP3M1, AP3S1, AP3S2, APPBP2, APRT, ARHGEF39, ARL5B, ARL6IP1, ARMC6, ARPC1A, ARRDC2, ARV1, ASF1B, ASNS, ATF4, ATG3, ATG9A, ATIC, ATL2, ATP13A1, ATP1A1, ATP1B3, ATP2A2, ATP5F1B, ATP5PB, ATP6AP1, ATP6V0D1, ATP6V1A, ATP6V1F, ATR, ATXN7L3B, AUP1, AURKB, B4GAT1, BABAM1, BABAM2, BBS2, BCAP29, BCAP31, BCAT2, BCCIP, BCL2L12, BCS1L, BIRC2, BMP7, BRAT1, BRCC3, BRF2, BSG, BTBD3, BTN2A2, C14orf119, C5orf22, CALR, CALU, CAND2, CANX, CAPNS1, CAPRIN1, CAPZA1, CASP2, CBS, CCNA2, CCNB1, CCNC, CCND2, CCNF, CCNI, CCT2, CCT4, CCT5, CCT7, CCT8, CDC20, CDC23, CDC25A, CDC45, CDC50A, CDC6, CDC7, CDK1, CDK2, CDK4, CDK9, CDKN1A, CDT1, CENPF, CENPW, CEP20, CERS2, CFAP36, CHAF1B, CHD1L, CHRNA5, CIB1, CIP2A, CKMT1A, CLINT1, CLNS1A, CLPB, CLPTM1L, CLTC, CNOT11, CNOT8, COA1, COG2, COG4, COG8, COMMD4, COMMD9, COPB1, COPE, COPS3, COPS6, COPS7A, COPZ1, COX15, COX6C, COXFA4, CPSF1, CPSF3, CSE1L, CTH, CTNNA1, CTNNB1, CYC1, CYP51A1, DAD1, DAGLB, DALRD3, DCAKD, DCPH1, DCTN1, DCTN3, DCTN5, DCUN1D5, DCXR, DDB1, DDIT4, DDX20, DDX5, DEF8, DEGS1, DHCR24, DHCR7, DHFR, DHPS, DHRS7, DHX30, DHX9, DIABLO, DIS3, DKC1, DNAAF5, DNAJA1, DNAJC1, DNAJC7, DNTTIP1, DPH1, DPH5, DPYSL4, DRG1, DSN1, DSTN, DTL, DTX2, DUS2, DUSP1, DUSP9, DVL2, DYNC1H1, DYNC2H1, DYNC2I2, DYNLL1, ECD, ECPAS, EEF1E1, EEF1G, EEF2, EGLN3, EID1, EIF2B2, EIF2B3, EIF2S3, EIF3E, EIF3H, EIF3I, EIF3K, EIF3L, EIF4A1, EIF4A3, EIF5B, ELAC2, ELOC, ELOVL5, ELP1, ELP2, ELP6, EMC3, EMC8, ENO1, EPS15, ESD, ESPL1, ESYT1, ETNK1, EXOC6, EXOC8, EXT2, FADS1, FADS2, FAIM, FAM162A, FAM199X, FANCA, FANCD2, FANCG, FANCI, FANCL, FAR1, FARSA, FASN, FBL, FBXL3, FBXO7, FBXW5, FDFT1, FDPS, FEN1, FIRRM, FOCAD, FOXRED2, FTL, GADD45A, GALM, GANAB, GAPVD1, GAR1, GART, GATD1, GBF1, GDI1, GET1, GGA3, GGH, GINS1, GINS2, GIPC1, GLA, GLMN, GLUL, GMPPA, GMPPB, GMPS, GNAS, GNB2, GPI, GPRASP2, GPS1, GSS, GTF2H3, GTF3C1, GTF3C3, GYG1, GYS1, H3C1, HAUS7, HAX1, HDAC1, HEATR1, HELLS, HERC4, HIF1A, HIGD1A, HLA-A, HLA-B, HLA-C, HLTF, HM13, HMCES, HMGCR, HMGCS1, HNRNPA0, HNRNPA2B1, HNRNPF, HNRNPH1, HNRNPH2, HNRNPH3, HNRNPK, HNRNPM, HPF1, HPRT1, HPS6, HSD17B10, HSD17B11, HSDL1, HSP90AA1, HSP90AB1, HSPA5, HSPB1, HSPH1, HTRA2, HUWE1, IDI1, IFFO2, IFT56, ILF2, ILK, IMP3, IMPDH1, IMPDH2, INSIG1, INTS1, INTS3, INTS8, IPO4, IPO7, IPO9, IRAK1, IREB2, IRF3, ISOC2, ISYNA1, ITPA, JMJD4, KBTBD6, KCTD10, KDM1A, KDM4A, KDM5B, KDM5C, KIAA1586, KLHL11, KLHL22, KLHL23, KLHL24, KLHL9, KMT5A, KPNA1, KPNA2, KPNA6, KRT18, LARP4, LAS1L, LBR, LCLAT1, LDHA, LDHB, LMAN2, LMF2, LRR1, LRRC41, LRRC42, LSR, LSS, LTA4H, LTV1, LYPLA2, LZTR1, MAD2L1, MAD2L2, MAEA, MAGED1, MAGT1, MAN2C1, MAP1S, MAPRE2, MAT2A, MBOAT7, MCM3, MCM3AP, MCM4, MCM6, MCM7, MCMBP, MDN1, ME1, MED16, MED21, MED23, MED24, MED29, MED6, METTL13, METTL5, MFN2, MINDY3, MMS22L, MOAP1, MORC3, MORC4, MPDU1, MRFAP1L1, MRPL22, MSH2, MSH6, MSI2, MSMO1, MSTO1, MTCH1, MTCH2, MTHFD2, MTR, MTREX, MTX1, MTX2, MXD4, MYL6, N4BP2L2, NAA10, NAA25, NAE1, NCAPD2, NCAPG, NCAPG2, NCOA4, NDC1, NDUFA11, NDUFA8, NDUFB10, NDUFC2, NEK9, NELFB, NELFCD, NET1, NFE2L1, NHP2, NKRF, NOB1, NOC2L, NOL9, NONO, NOP14, NOP58, NPC1, NR2F6, NSA2, NSL1, NSMCE4A, NTMT1, NUDCD2, NUDT21, NUF2, NUP107, NUP133, NUP155, NUP160, NUP205, NUP37, NUP43, NUP54, NUP62CL, NUP85, NUP88, NUP93, OGA, OGFOD1, OGT, OPTN, OSTC, PAICS, PARP1, PCBP2, PDCD2, PDE3B, PDIA6, PDXDC1, PDXK, PEDS1, PEF1, PELO, PELP1, PES1, PFAS, PFKL, PFKM, PFN2, PGAM5, PGD, PHB1, PHB2, PHF8, PHGDH, PI4KA, PIAS3, PIAS4, PIGG, PIGK, PIGO, PIGU, PIK3C2A, PIM2, PIM3, PKMYT1, PM20D2, PMF1, PMPCA, PNMA1, PNP, PNPLA2, POLA2, POLD1, POLD2, POLE, POLR1B, POLR2A, POLR2B, POLR2C, POLR2E, POLR2G, POLR2H, POMP, POMT1, PPAT, PPIH, PPP1CB, PPP1CC, PPP1R7, PPP2R1A, PPP2R1B, PPP4C, PPP6C, PPP6R1, PPRC1, PPT1, PRC1, PRDX1, PRDX2, PREB, PRKDC, PRMT2, PRMT2IP, PRMT5, PRMT7, PRPF8, PRRC2A, PSAT1, PSENEN, PSMA1, PSMA2, PSMA3, PSMA4, PSMA5, PSMA6, PSMB1, PSMB2, PSMB3, PSMB4, PSMB6, PSMB7, PSMC1, PSMC2, PSMC3, PSMC4, PSMD1, PSMD11, PSMD2, PSMD4, PSMD6, PSMG1, PTDSS1, PTER, PTGES3, PTOV1, PUSL1, PYCR3, PYGL, QKI, QPRT, QRICH1, QTRT2, RABAC1, RABGGTB, RAC1, RACK1, RAD21, RAD54L2, RADX, RAVER1, RBBP7, RBCK1, RBM14, RBM23, RBM39, RBM4, RCC1, RCC1L, RCC2, RCCD1, RCN1, RDH11, RDM1, REST, RFC2, RFC3, RFC5, RFT1, RFXANK, RIOK3, RMND5B, RNASEH1, RNASEH2A, RNF125, RNF167, RNF216, RNF40, RNH1, RNPEP, RO60, RPA1, RPA2, RPL10, RPL10A, RPL11, RPL14, RPL17, RPL18, RPL18A, RPL23, RPL27, RPL28, RPL3, RPL34, RPL35, RPL35A, RPL36, RPL37, RPL4, RPL5, RPL7, RPL7A, RPL8, RPL9, RPN2, RPP30, RPS11, RPS13, RPS15, RPS15A, RPS16, RPS17, RPS18, RPS19, RPS2, RPS23, RPS24, RPS25, RPS27, RPS3, RPS3A, RPS4X, RPS5, RPS7, RPS8, RPS9, RPSA, RRM1, RRM2, RRP1, RRP7A, RSL24D1, RSU1, RTL8A, RTL8B, RTN3, RUSF1, RUVBL2, SAAL1, SAC3D1, SAE1, SALL2, SAMHD1, SAP18, SC5D, SCAF11, SCD, SCO1, SCO2, SDCBP, SEC11C, SEC23A, SEC23B, SEC23IP, SEC61A1, SEC63, SETD4, SF3B1, SF3B3, SFXN1, SGCB, SH3GLB1, SHARPIN, SHMT1, SHMT2, SIL1, SIMC1, SKP2, SLC12A9, SLC25A11, SLC25A22, SLC25A24, SLC25A5, SLC26A6, SLC27A2, SLC29A1, SLC29A2, SLC30A6, SLC39A6, SLC43A1, SLC4A2, SLC5A3, SLC7A11, SLCO4A1, SMC4, SMG9, SMPD4, SND1, SNRNP200, SNRNP40, SNX3, SNX4, SNX6, SOAT1, SOX6, SPCS1, SPCS2, SPCS3, SPOUT1, SPRTN, SPTLC1, SQSTM1, SRD5A3, SREBF1, SREBF2, SRM, SRP68, SRP9, SRPRB, SSR1, SSR2, SSR3, SSR4, STAG2, STAM, STAT1, STMP1, STT3A, STT3B, STX5, SUFU, SUMO1, SUMO2, SUMO3, SUN2, SUPT16H, SURF4, TAB2, TAF1C, TARBP1, TARDBP, TARS1, TBC1D15, TBC1D7, TBCD, TBL3, TCAF1, TCEAL9, TCP1, TDG, TECR, TELO2, TERF1, TEX264, TGFBRAP1, THADA, THOC2, THOC3, THUMPD2, TIMM17A, TIMM17B, TIMM50, TMBIM6, TMCO1, TMED10, TMED5, TMEM115, TMEM161A, TMEM170A, TMEM201, TMEM205, TMEM259, TMEM39A, TMEM70, TMPO, TMX2, TNKS2, TNPO2, TOMM20, TOPORS, TPGS2, TPT1, TRAPPC3, TRAPPC4, TRAPPC8, TRIM11, TRIM23, TRIM32, TRIM65, TRIP13, TRMT112, TRNAU1AP, TRPC4AP, TSC2, TSC22D3, TSEN34, TSPAN6, TSPYL1, TTC27, TTC38, TTC4, TTC8, TTC9C, TTF2, TTLL12, TUBB4B, TUBGCP4, TXNIP, TXNL1, TYMS, U2AF1, U2SURP, UBE3C, UBL7, UBXN1, UCHL1, UCKL1, UIMC1, UQCRB, URB1, URB2, USP1, USP11, USP13, USP14, USP48, UTP6, UXT, VARS1, VAT1, VCP, VHL, VIM, VMA12, VPS25, VPS45, VRK1, WDR18, WDR26, WDR43, WDR6, WDR74, WDR77, WFS1, WLS, WRAP73, WRNIP1, XIAP, XPO1, XPR1, XRCC5, XRCC6, XYLB, YIF1B, ZBTB33, ZCCHC12, ZER1, ZMYM3, ZNF281, ZNF507, ZNF81, ZRANB3, ZUP1, ZWINT

Column: abc0629_Data_S2.xlsx-DTX2_ubiquitinated_DDR_protein-Gene_names
Caption: abc0629_Data_S2.xlsx
Genes (66): ATR, BABAM1, BABAM2, BCCIP, BRCC3, CDC45, CDC7, CDK1, CDK2, CDK9, CHAF1B, CHD1L, CIB1, DDB1, DTL, FANCA, FANCD2, FANCG, FANCI, FANCL, FEN1, GADD45A, GINS2, GTF2H3, HLTF, HUWE1, INTS3, MAD2L2, MMS22L, MSH2, MSH6, NONO, NSMCE4A, PARP1, POLD1, POLD2, POLE, POLR2A, POLR2B, POLR2C, POLR2E, POLR2G, POLR2H, PRKDC, RAD21, RBM14, RDM1, RFC2, RFC3, RFC5, RNASEH2A, RPA1, RPA2, RPS3, RUVBL2, SPRTN, SUMO1, SUPT16H, TDG, TRIP13, UIMC1, USP1, VCP, XRCC5, XRCC6, ZRANB3
